Paper: PMC5355127
Source: Rummagene, which extracts columns of genes from supplementary tables. Genes are given as human symbols even where the study used another organism, and not in the table's order.

Column: oncotarget-08-13652.nxml--Chemokine
Caption: Gene expression analysis between IL-**1**  List of chemokines involved in antitumor immune effector cell attraction with differential gene expression between IL-4 DCs and IL-15 DCsCCL2CCL4CCL7CXCL9CXCL10CXCL11
Genes (6): CXCL11, CXCL10, CCL4, CCL2, CXCL9, CCL7
